Paper: PMC7764072
Source: Rummagene, which extracts columns of genes from supplementary tables. Genes are given as human symbols even where the study used another organism, and not in the table's order.

Column: jcm-09-04025.nxml--Parameter; jcm-09-04025.nxml--Unnamed_0
Caption: prevalence for phenotypes Ph1–Ph8 in the male cohort (with N = 1948)) and females (**Table 5**)  Comorbidities prevalence for phenotypes Ph1–Ph8 in the female cohort (with N = 848)COPDDMCADCHFARStrokeNSDPPUHAH
Genes (6): DMPK LIPH ARCN1 AR SLC17A5 CAD
